Paper: PMC12419280
Gene lists read by software from the paper's tables and supplementary files (Rummagene). Names were converted to human gene symbols, whatever the organism studied; row order is not kept.

Column: medi-104-e43825.nxml-Table_4-Gene_name
Genes (20): RELA, PRKACA, TP53, PIK3R1, PLCG1, CREBBP, INS, MAPK14, PIK3CB, MAPK1, PRKCA, PIK3CD, CALM2, NFKB1, MYC, KRAS, RAF1, EP300, PRKACG, EGFR

Column: medi-104-e43825.nxml-Table_5-Gene
Genes (10): RIN1, PYROXD2, PTPRA, ACTN2, DHTKD1, PRSS57, INPP4B, NLRP9, PHGDH, MYRIP
